Source: Rummagene, which extracts columns of genes from supplementary tables. Genes are given as human symbols even where the study used another organism, and not in the table's order.

Genes (7): GAPDH, IL6, NRF1, SIRT1, SLC2A4, SOD2, TFAM
Column: v1.xml-Table_2-Gene

Paper: PMC13655425
